Paper: PMC4687432
Gene lists read by software from the paper's tables and supplementary files (Rummagene). Names were converted to human gene symbols, whatever the organism studied; row order is not kept.

Column: ijmm-37-01-0115.nxml--Surface_marker
Caption: Positive MSC markers were expressed in all of the cell types, even in fibroblasts (**Table II**)  Immunophenotyping of cells derived from various sources by flow cytometryCD14CD29CD31CD34CD44CD45CD73CD90CD105CD106
Genes (9): CD34, ITGB1, CD14, THY1, PTPRC, PECAM1, VCAM1, CD44, NT5E
